Source: Rummagene, which extracts columns of genes from supplementary tables. Genes are given as human symbols even where the study used another organism, and not in the table's order.

Genes (74): ARHGEF3, ELL2, GLIS3, SHISA9, MT-CO1, ERBIN, TOGARAM2, MYO1E, ADAM12, CNTNAP2, PLEKHA6, MAPRE2, BMPR1B, SLC39A14, HSPA1A, MAOB, NSMF, NDRG2, NWD1, TPST1, SYT1, HIF1A, MGST1, CACNA1C, HSP90AA1, CD44, FRMD5, COLEC12, DNER, TPD52L1, SRRM2, SPOCK1, TMTC1, PDE4B, F3, DAAM2, GPR158, TMEM108, FGFR3, COL16A1, GINS3, HIP1R, IRS2, CADPS, WWTR1, LPP, MT3, CACNA2D3, AQP1, LCNL1, DTNA, MRTFB, ANKDD1A, SNRNP70, LRP1B, MAN1C1, JUN, NRCAM, CNTNAP3B, KCND3, KCNIP4, AHCYL1, CAMK2G, DPY19L1, MMD2, GRM5, GALNT2, PLEKHA5, LRFN5, ZFYVE28, PSD2, KNDC1, TRIO, CTNNA2
Column: 41380_2022_1796_MOESM6_ESM.xlsx-Astrocytes-primerid
Caption: the given cell type were considered. The zlm function of the R package MAST v1.1**6**  Supplementary Table 6

Genes (150): HNRNPA2B1, MAP3K20, BACE2, TFCP2, THSD7A, B4GALT1, MAST4, CACNA1C, FLT1, CPQ, PTMA, HIF1A, ELOVL7, THSD4, PON2, SMAD6, TBC1D4, MNAT1, SORT1, APOLD1, PTGES3, ZNF366, MT2A, CFH, STXBP5, ARB2A, NAMPT, HSPA1A, NET1, VOPP1, PALMD, UBC, LAMA2, TMSB10, SMCHD1, BMP6, HIVEP2, HLF, ITIH5, ARHGAP31, XAF1, SAT1, NR4A1, CCDC85A, CREM, ZBTB16, KCTD8, HLA-B, FNBP1L, DDX5, WTAP, HIP1, CAMKMT, ITGA1, SRRM2, SUMF1, DDX60L, SPARCL1, CCSER1, MRTFB, GPBP1, PARD3B, DENND3, ELL2, ICA1, SNED1, IL4R, NFKBIA, HLA-E, CNTNAP3B, ELF2, ACER2, GALNT15, ESYT2, CEMIP2, PHF14, NR3C2, FN1, HIVEP1, NALF1, FOXO3, RASAL2, SLC12A2, TAMALIN, ZNF521, AFF4, PAPSS2, SLFN12L, IFI44L, HIF3A, ADD1, SORBS2, CALM1, REV3L, CNOT6L, AFF3, HLA-A, CMTM8, MAML3, LDB2, KANSL1, SP100, EMP2, FTH1, TMTC1, RAPGEF5, SRGN, RFX3, SLC19A3, PRELID2, RIMKLB, ZC3HAV1, PLEKHG1, DUSP1, BSG, FBXW7, GRK5, HSPA1B, MX1, IFI27, EPHA3, KAZN, MYO1E, RNF213, HSP90AB1, FOXP1, HSP90AA1, PLSCR1, SQSTM1, PKP4, MYRIP, HSPH1, PARP14, ABCB1, KALRN, FAT4, RPS6KA2, B2M, ADK, TRA2B, RTN1, DNAJB6, TACC1, EPSTI1, RPGR, CCNL1, HECTD4, PELI2, IL1R1, JUN
Column: 41380_2022_1796_MOESM6_ESM.xlsx-Endothelial-primerid
Caption: the given cell type were considered. The zlm function of the R package MAST v1.1**6**  Supplementary Table 6

Genes (274): SSBP3, CFAP221, CD109, ROBO1, AGBL1, VWA3B, SPARCL1, LMNTD1, COL5A1, CHST11, TTC6, PROS1, SLC47A2, CD36, FARS2, ANKDD1B, DNAH11, HNRNPA2B1, ARL17B, ARHGAP21, LRRIQ1, DMD, NRXN3, SLF2, CCDC60, SHANK2, SPEF2, SLC1A2, LAMA2, DNAH7, SIK2, CNN3, FERMT2, STAT3, GALNT10, HIVEP2, DDX5, NTRK3, DPYSL3, ERBB4, MAP2, SCN1A, CAMSAP2, SAXO2, SPATA17, MIPEP, CNTN4, HIPK3, SUGCT, CFAP210, DSE, UST, SPAG17, DLGAP1, ELL2, GABBR1, KIF26B, SPATA6, ENO4, DNAI1, ERICH3, JUN, LRRC4C, FGF14, DNAH6, DAB1, FKBP5, GRIA1, CFAP52, FOXP2, XPR1, DAAM2, C8orf34, PDE7B, ADGRL2, GRM5, LINGO2, PACRG, FBXO16, TRMT9B, ITGA8, TAFA2, PPP1R12B, MAPK4, GPR158, DNAH9, CAMK2D, DNAAF11, TSGA10, DNAI4, COL4A6, ALK, DGKG, AK7, TCF4, CFAP107, KANSL1, CSGALNACT1, PLCL1, RALGPS2, KCNMA1, HYDIN, DOCK5, GJA1, STK39, CRB1, EFNA5, SAMD4A, TMEM232, ARAP2, ADAMTSL3, CFAP96, NRG1, MAPT, RGS22, DGKI, PARD3, ADGB, TMEM163, CFAP100, NRG4, DCLK1, DNAH3, SPATA6L, MAP4K4, CCDC30, MAP3K5, CABCOCO1, GAS7, ANKS1B, GFAP, KIF6, FANK1, AGBL2, DNAH10, ECT2L, ID4, ATP1A2, NKAIN2, CDS1, PTPRT, NTM, CEP126, C1orf87, DCDC1, CCDC13, PCDH9, INTS6L, LEKR1, KLHL32, CNTN3, CPE, CFAP91, MAN2A1, CTNNB1, ODAD2, FTL, CCDC180, CLVS1, COL21A1, SYNE1, DNAI3, STXBP5L, LSAMP, EYA2, NRCAM, STRBP, DTHD1, ZEB2, ADGRV1, CCDC88C, HSPA12A, DRC8, GABRG3, EPB41L2, ADCY8, KIAA0825, CFAP43, FBXL13, CFAP157, BBS9, CSMD3, SLC4A4, CTNND2, MAPKBP1, CFAP58, CC2D2A, GYG2, STK33, ESR1, CFAP54, AHCYL1, RAB3GAP2, SLC9A9, ARMC3, UNC5C, CCDC148, PDE4D, AGBL4, RSPH1, ROR2, FRMD4A, CDHR3, CFAP299, CFAP97D2, MFAP3L, LRGUK, PDZRN4, ASTN1, SCD5, LUZP2, CFAP70, GRID2, CCDC146, DNAH12, TTC23L, RPS6KA5, NEK5, PDE3A, KIAA2012, SNTG2, UBE3D, ARHGEF3, NEK11, ZSWIM6, KIF27, EFCAB6, BACH2, AHCYL2, NEK10, MEIS1, SCN9A, CD44, CFAP47, ZBTB16, NELFA, DNAI2, GINS3, CFAP61, ZRANB2, EFCAB12, SPON1, ATP2A2, EML6, ADGRB3, NALF1, TRDN, CLU, CCDC81, TTC29, ATP13A4, APBB2, SIK3, CMSS1, LHFPL6, NTN1, LRP2BP, DCDC2, GULP1, EYA1, AKAP6, NCALD, SH3GL3, ULK4, VWA3A, CFAP77, SON, RNF220, DNAI7, EFHC2, FHAD1, FLACC1, CEP85L, CPEB3
Column: 41380_2022_1796_MOESM6_ESM.xlsx-Ependymal-primerid
Caption: the given cell type were considered. The zlm function of the R package MAST v1.1**6**  Supplementary Table 6

Genes (90): MAGI1, TRIO, KCNT2, HIF3A, CELF2, NAV2, KIAA1217, ODF2L, NID1, RANBP3L, PIAS1, SYT1, JAM3, ADCY5, CACNB2, TCF7L1, PRKD1, SON, KAZN, NEBL, NRG3, NRXN1, SLC39A11, MT-CO1, MAML2, ACADL, MAML3, TACC1, HSP90AA1, THSD4, RIN2, EYA2, NHSL2, COL6A3, RBMS3, RBM25, XPO1, SFMBT2, C1RL, EBF1, FGF13, SSBP3, PBX1, SH3D19, SNED1, PDE7A, TRPM3, GRK5, KCNIP4, GNAS, HLF, SAT1, RASAL2, ARHGAP26, NTRK3, BACH2, CEMIP, CADM2, ECE1, HP1BP3, IMMP2L, USP53, PKP2, SCMH1, ROBO2, TIMP3, EYA1, PLEKHA2, DMD, SRRM2, ITM2B, KALRN, LHFPL2, BNC2, DDX5, KLHL29, C7, TMTC1, FLVCR2, MAMDC2, HNRNPC, LTBP1, ADAMTSL3, SLC6A20, HDAC8, IGF1R, CHST15, ZBTB16, NCOA1, LAMA2
Column: 41380_2022_1796_MOESM6_ESM.xlsx-Fibroblasts-primerid
Caption: the given cell type were considered. The zlm function of the R package MAST v1.1**6**  Supplementary Table 6

Genes (542): NMNAT2, XPO1, NR3C1, MAGI3, RAPGEF2, RBBP7, DPP6, IL1RAPL1, ARIH1, CAMKMT, RASAL2, BOC, RHOBTB1, ADGRL3, DAPK1, TCF4, DRC11, USP47, GRM7, JAM2, PRKDC, CHD6, SPPL3, ITCH, BICC1, TCF7L1, MAPK8, NHS, ADGRA3, FHIT, DNAJC1, MAP3K2, JAK2, DYNC2H1, REV3L, KCNMA1, MAPK1, EBF1, DOCK9, HSP90AA1, SMCHD1, PPP2R2B, FOXN3, IGF2R, NR3C2, CTNNA2, THRAP3, PAQR5, PDSS2, GOLM2, EP300, NUCKS1, WWTR1, UBE4B, FER, PACSIN2, NUMA1, PACS1, RFX2, SERINC5, SH3BP5, RASGRF2, ARID1B, TLK1, SH3D19, CHN1, SCAF11, UNC5C, PPP1CB, SCARA5, NAMPT, NTN1, HECTD1, SIPA1L1, TMOD1, CPQ, SLC26A7, P4HA1, LINGO2, GLS, LRBA, PARG, ATP1B1, NBEAL1, SLC38A1, TBX15, FUT8, PAN3, FBXL7, AFF1, NPEPPS, PLCE1, SETX, RNPC3, SLC9B2, SNX9, AFAP1, PITPNA, ZRANB2, GPC6, MAP3K5, COPA, UBE2K, ENPP6, DNAAF9, ADAMTSL3, NALCN, PDE1A, BMPR1B, GPHN, PHLPP1, SYNJ2, SPATS2L, WRN, CADPS2, PDS5B, FAT3, CADM1, RNF213, KIAA1671, ANKRD17, SOBP, ANKRD11, NHSL2, HDAC4, ATP2B4, INVS, GPATCH8, CASK, LEPR, CLTCL1, COG5, PHIP, EPB41L2, PCDH9, NRG3, HOOK3, GHR, HYDIN, TRIM33, TIMM23B, NTM, PTBP2, SPTBN1, LYPLAL1, PRDM5, PPP2R2A, TBC1D8, ABLIM1, ZNF207, TMEM131, FAM168A, BMP6, CAMSAP2, TOM1L2, PHACTR2, MCU, FGFR2, DDR2, UBAC2, IGFBP5, CDC42BPB, KDM4C, HGSNAT, SLC4A4, APCDD1, RYR2, CUX1, ATP1B3, DPP10, EVA1C, ZFC3H1, TXNIP, EXT1, PLEKHA6, MPDZ, HMGCLL1, STX8, ZNF91, ANK3, TULP4, PI4KA, KIAA1328, KIDINS220, NEO1, PLXNA4, NR2F1, TNIK, PRKG1, PCNX1, RB1, ALDH3A2, SNTG2, THSD4, SETBP1, RREB1, SRGAP1, CPLANE1, ARGLU1, AUH, ATL2, MAP4K4, FOXP1, SPEN, NRF1, DOCK7, SPTLC3, GALNT1, CHSY3, AOPEP, R3HDM1, CTNNA3, PTPRE, MT-ATP6, ZFHX3, TACC1, FOXO3, CCDC7, EZR, PLEKHA5, PIK3C2B, USP54, CAST, SMURF1, KANSL1, SLIT2, PRDM6, PTK2, LIMCH1, GNAL, KCNIP4, RAB2A, PICALM, GPM6A, ERGIC1, PRRC2C, NALF1, PIEZO2, AFF2, GADL1, NFIC, WDR70, TLK2, PDZRN3, KCND2, SOX5, FOXO1, RNF13, SMG1, RBM25, MARK1, PAM, CNTNAP2, TPM4, TGFB2, CUL3, CNTN4, SNED1, WDFY2, PHLDB2, HELZ, ILDR2, KMT2C, MACF1, PSPC1, YBX3, MAML2, NTRK3, COA1, MAP2K5, FRMD4A, NEK7, PDZD2, WASF2, CAPZB, DOCK5, PPP1R12B, CLMP, TSC22D1, TSC22D3, PTGDR, NKTR, CACNA2D3, KAZN, LTBP1, DCAF6, TRPS1, FNDC3A, LDB2, TRABD2B, KDM6A, SLC7A2, ZNF407, AKAP13, ASAP1, ACADL, CDC14A, SON, CFLAR, FRYL, NT5C2, PRP4K, CDC14B, MN1, OGA, FBXO32, ME1, LCOR, ERBB4, TCF25, LIFR, DOCK1, NAV3, SYNE1, SSH2, PRAG1, USP25, DYRK1A, ROBO2, GIGYF2, CADM2, CNTN1, RPRD2, SYT1, CACNB2, LSAMP, ERBIN, PLD1, FAT4, PARD3B, TIMP3, PAK3, MT-CO3, RANBP2, USP3, WASHC1, STARD9, ACBD6, SEPTIN7, TIMP2, CHRM3, LPAR1, ZEB1, APLP2, TRPC1, PIK3C2A, PDS5A, EYA1, VCAN, HTT, MEF2A, MBP, DOCK4, APPBP2, SYNE2, EGFR, QKI, BBS9, OXSR1, MT-ND4, DIP2A, ZNF292, USP15, DAAM1, POU6F2, EYS, SRRM2, SOS1, CEMIP, NRXN3, DPYD, GRK5, GRIK2, ROBO1, LRMDA, ITPR2, RABGAP1L, ABCD3, BMP5, TRPM3, JARID2, MAGI1, SLC16A9, PRKAG2, CSTPP1, MAP1B, ARHGEF28, THADA, SRSF5, ZSWIM6, AFAP1L1, LIMS1, ABI3BP, PDE8A, ZBTB20, TJP1, PPP1R9A, HIPK2, MED13, NFE2L2, ZFYVE9, SGCD, MAPKAP1, TAX1BP1, SFMBT2, ACYP2, CSNK1A1, SPIN1, BRD10, PRKCE, ANXA4, NCOR1, NEBL, PBRM1, DGKD, MT-CO2, ABL1, ITGBL1, MT-CO1, UACA, CLK1, SLC47A1, CHD9, ADK, DNM3, SMARCA2, CDH11, CCDC14, SLC38A2, PPM1H, NRXN1, BOD1L1, CWF19L2, TMTC1, ZNF721, TENT2, FNDC3B, ABCB1, CREB3L2, RSF1, GTF2IRD1, TAOK1, TRIP12, LRCH3, STIM2, ZNF518A, TAF15, SH3BGRL, PTPRG, LARGE1, UNC13B, ADAM12, CLIP1, DENND4A, ST6GAL1, NPAS3, FGFR1, STK3, SRSF11, RIC1, MAP4K5, CEP112, FAM91A1, MT-CYB, RBM39, FGGY, KSR1, BMPER, ERICH1, LDLRAD4, SLC41A2, SDCCAG8, SULF2, HECTD4, CCNH, PDGFD, PGR, PPP3CA, BABAM2, B4GALT5, LRP1B, MARCHF6, CBFA2T2, SEMA3C, ECPAS, KAT2B, LUC7L3, CBR4, PRKN, NECAB1, SDC2, CDON, RSRP1, CELF1, PTPRM, RBFOX1, B4GALT1, TRPC4AP, AGBL4, PCM1, UBE3A, ASCC3, ADAM9, GARNL3, MAGI2, PLA2R1, DNAH14, ZNF148, TTBK2, ELF2, JAM3, USP9Y, TNRC6C, KAT6A, RANBP9, FOXP2, PIAS1, UBE2B, CDC27, EYA2, PDE7B, USP33, TCF7L2, ARFGEF1, ADGRB3, CECR2, DPH6, MAP4, DICER1, KANSL1L, AKAP9, CACNA1C, PIP5K1C, UAP1, GATAD2B, DMD, FCHSD2, LMO4, ARHGAP21, PPP2R5C, EHMT1, NAV2
Column: 41380_2022_1796_MOESM6_ESM.xlsx-MSCs-primerid
Caption: the given cell type were considered. The zlm function of the R package MAST v1.1**6**  Supplementary Table 6

Genes (85): MAP2, RGS6, ADAM17, VCL, DENND2B, ROBO2, DCN, NXN, LRBA, TTN, HEY2, TXNIP, ITGA7, PLEKHG3, CDS2, PDE1C, PITPNC1, USP15, DMD, CCDC102B, SAMD4A, PARP14, DOCK5, GRID1, MT-ND3, MT-ND2, MYOF, GGT5, ASAP1, DAB1, GNAS, L3MBTL4, KALRN, MT-ND4, FIGN, RNF213, KCNT2, MAML2, DOCK9, MCAM, TIMP3, NAV3, NHS, CNTN1, LRP1B, SP100, MYH9, CLIP2, B2M, HIGD1B, CYSLTR2, ELL2, XAF1, NFE2L2, SH3D19, HIF1A, COL24A1, KCNIP4, WWP2, DIP2B, METTL15, FOCAD, STIM1, ERBB4, APOLD1, ITGA1, TBC1D4, CAMK1D, DYNC1I1, ATP1B3, KLHL23, ASCC3, ERCC6L2, GRM8, RUNX1T1, CCDC91, SPATA6, AFF3, MAGI1, KAZN, MLLT3, PAM, PARD3B, ATOSA, MAPK10
Column: 41380_2022_1796_MOESM6_ESM.xlsx-Pericytes-primerid
Caption: the given cell type were considered. The zlm function of the R package MAST v1.1**6**  Supplementary Table 6

Genes (217): SPTBN1, REV3L, SRSF11, BACH1, SH3RF3, SAMD4A, PRDM16, MRTFB, L3MBTL4, PDLIM5, INSR, ERBB4, IMMP2L, NFASC, IRAG1, STK39, SLCO3A1, KDM6A, ARHGAP32, PNISR, SOX5, RBPMS, TJP1, UBE2D3, MYH11, TPM4, ZBTB16, VPS13C, AHI1, UNC5C, CHD1, GPC5, TRAK1, NFIB, LPP, GOLGA4, DGKB, PPFIA2, WSB1, HIP1, MT-CO1, LARGE1, PPP2R5E, DLG2, CLIC4, NIBAN1, BABAM2, AKAP12, SORT1, NLGN1, GLIS3, PHLPP1, RB1, DTNA, CMSS1, FOS, ZNF331, NCALD, SYT1, CTNNA3, MYO6, ZNF638, CARMIL1, SH3D19, ELL2, CHD6, TTC3, TBCK, ZEB1, SCAF11, ERBIN, SLC22A3, MYOCD, DDX5, NCOA2, FBXO32, THOC2, CCNH, PLS3, UTY, ANO6, DIP2C, BCL6, NXN, USP47, ITSN1, SON, TACC1, ZBTB38, KCNAB1, EDIL3, PPP2R2B, FMNL2, FRMD3, PPP1CB, MAGI1, AGAP1, GSK3B, TNRC18, MYO1B, SMG6, ATF3, CYTH3, TEAD1, PPP6R3, LSAMP, NTN4, ASCC3, ST7, MAST4, GNB1, ATP2B4, FCHSD2, HABP4, GLG1, TMEM131, PPP3CA, SYNPO2, EPC1, RBM39, EDNRA, CAMK1D, CDK13, PLPP3, RBMS1, CSNK1A1, FGD4, FKBP5, ITGA1, SLC38A11, COL4A2, RB1CC1, PAWR, IGF1R, DGKH, TTLL7, MYOF, SSBP3, NRG3, SRRM2, NBEAL1, FOXK2, SLC20A2, ARGLU1, GAB1, LTBP1, STK24, SIPA1L1, AKAP6, CBL, UBR1, MYH9, PTPRK, ACTA2, MTMR3, ARID4B, PDGFRB, ARID2, CEP350, ITM2B, ELF2, PDE4D, RYR2, EXOC4, SNX29, COL14A1, SORBS1, SMURF1, ZRANB2, MACROD2, CDH11, GULP1, BCL2, DMD, COBLL1, MAP4K3, HEYL, MTR, HECTD4, RBFOX1, SORBS2, GRK5, PRKCE, ATP8B1, FARP1, PDLIM3, TRIO, NRXN3, ADAMTS9, SOX6, ACTB, PHACTR1, MRTFA, DYNC2I1, N4BP2L2, MACF1, DLC1, SLMAP, ADARB1, THRB, ZBTB7C, CNNM2, LDLRAD4, POU2F1, PCGF5, PTPRA, DPYD, HIPK2, TBL1X, CACNB2, LRCH3, SVIL, ATP1A2, SLC6A1, ATP10A, ARHGEF12, DDX17
Column: 41380_2022_1796_MOESM6_ESM.xlsx-SMCs-primerid
Caption: the given cell type were considered. The zlm function of the R package MAST v1.1**6**  Supplementary Table 6

Genes (285): PGCKA1, CHD9, KCTD8, ADGRL3, SLC22A3, CHST11, SPON1, HPSE2, MAST4, DRC11, TPCN1, NRSN1, NME9, DGKZ, PLXNA2, SLC1A3, LMO3, CHPT1, SRGAP3, CNTFR, EDNRB, DLC1, FLRT2, CAMK4, ENPP5, CECR2, NFIB, PTCHD1, CEP85L, SH3RF1, LRMDA, OTUD7A, POU6F2, CDH20, PDK4, ASPNAT, ZIC1, BRINP3, GLI3, LUZP2, PPP1R3C, OLFM2, GRK3, AGL, GPSM2, MAOA, EFNA5, RGS7, FAM171B, NCAN, RHBDL3, ANKDD1A, PCDH17, ZSWIM6, NLGN4X, MLLT3, ZNRF3, ABCD2, LRFN2, ATL2, CDH10, ACACB, LSAMP, BRINP2, SEMA3E, KIAA0319, CPEB3, PLPP3, ALCAM, FRMD4A, RGS6, MMD2, CABLES1, MAGI1, RAB8B, PPP2R2C, GRIA2, EFEMP1, PTPN13, NRP1, LCNL1, TTYH1, ITPRID1, MEGF9, ASRGL1, CTXND1, SLC6A11, LAMA1, NKAIN3, KCNJ10, USP3, SGCD, C10orf90, ETNPPL, JARID2, LYPD6, NEO1, AMER2, SASH1, PDE7B, SYNE1, PTAR1, CA12, ARHGAP24, SLC1A2, SLC13A5, C2orf72, ADGRB3, DIO2, SLC35D4, PDE4D, ASPH, CTIF, AGMO, PTCH1, GRID2, MEGF10, HIF3A, ASAP2, CAMTA1, COL12A1, EYA1, LHFPL6, CARMIL1, FSTL5, SHC3, SLC25A48, CACNA1A, KCND2, ROR1, TRPM3, STXBP6, XYLT1, PLCB1, NALF1, LIMS1, LRRC4C, LRP4, GNG7, EGFR, KCNIP1, PID1, OSBPL6, SGIP1, SLC6A1, SNAP25, SFXN5, PTPRK, TOX, RIMS1, ROBO1, UNC5C, NHSL1, TRIM9, KCNJ16, PAPLN, NR3C2, CEP350, TCF7L2, RHOJ, TOM1L2, SLC4A4, CGNL1, ABAT, HIP1R, FAM184A, AMZ1, MACROD2, PLEKHA6, GPC5, ETV1, EGLN3, SORCS2, PEBP4, RASGRF1, MRAS, CYP2J2, GRM5, SOX5, STXBP5, RPH3A, DGKG, STOX1, PREX2, ARRB1, VAV3, GPM6A, BICC1, LGR6, NTRK2, FRMPD4, CACNA2D3, GJB6, TENM2, RNPC3, ACSS1, ENTPD1, SPRED1, MYBPC1, LAMA4, KLHL32, ITSN1, PSD2, LGI1, MERTK, PDE4B, KCNQ3, PHKA1, CACNB2, RORA, ENOX1, MAGI2, KLHL2, OPHN1, GABRB1, LRP1B, ADGRB1, ATP2B2, C1orf21, GRAMD1B, ZMYND8, PDGFRB, GUCY1A2, PLD5, PHF21B, TAOK3, POFUT3, PTN, NRXN1, MGAT4C, SLC39A12, RORB, GRM3, CTNNA2, ABHD2, PRDM16, CHKA, HTRA1, ACOT11, SEC14L1, PCDH9, PLA2G5, ERBB4, XKR6, PHLPP1, RPS6KA2, SPATS2L, SLC7A10, SLC30A10, GRAMD1C, TNIK, TMEM108, PTPRT, RANBP3L, SLC35F1, CD47, SGCZ, SHROOM3, KLF12, ESRRG, MFGE8, ATP13A4, CKMT2, NDRG2, SLCO1C1, XAF1, ATP1A2, PPARGC1A, RANBP17, CADM2, RBMS3, FGFR3, MGLL, GABBR2, TNS3, SH2B2, GPAM, ZFHX4, RIPOR2, SMARCA2, PIK3C2A, GJA1, FGD4, ELOVL2, CDH23
Column: 41380_2022_1796_MOESM5_ESM.xlsx-Ast_protoplasmic1-gene
Caption: BBB cell types, S. Table 4 (marker genes of endothelial sub-populations), and S. Table **5**  Supplementary Table 5

Genes (180): SLC6A11, GPR37L1, DOCK5, STUM, GRM5, TTPA, FMNL2, CHD9, DNAH7, RALYL, APBB2, PLXNA2, NCAN, ATP10B, PAK3, RBMS1, CPNE5, HPSE2, NHSL1, SEMA3E, ASPNAT, STARD13, GRIA4, PDZD2, NRXN1, ATP1A2, SAMD5, ENTPD1, PEBP4, IDH2, KALRN, CDH20, C2orf72, KCNN3, LIMCH1, ITPR1, SPON1, CARMIL1, TENM2, XYLT1, KCND2, FARP1, IGDCC3, MFGE8, GRK3, SGSM1, MAP2K1, GRID2, TENT5A, RETREG1, NTRK2, IGF2BP2, PCDH17, LHFPL6, SGCZ, LDLRAD3, ELMOD1, GPR158, FAT3, SCD5, MCC, EBF1, DGKI, SLC8A1, KCNIP1, COL23A1, NTN1, RGS7, LRRC4C, OTUD7A, GREB1L, FSTL5, LMO3, ATP1B2, PCDH7, LRFN5, RHBDL3, SHROOM3, GAS7, NDRG2, STON1-GTF2A1L, ARRB1, ERBB4, ESRRG, LGR6, SHISA6, SPARCL1, EGFR, SLC1A2, PTPRT, NEDD4L, GPC5, SNAP25, PLCB1, PID1, LRP1B, LPIN1, RGS6, SLC24A3, BRINP3, PCTP, NKAIN4, FRMD4A, SPOCK1, RIPOR2, NID1, MGAT4C, SGIP1, CTXND1, SHANK2, SLCO1A2, ADGRL3, KCTD8, PTCH1, TRPM3, CADM1, EDNRB, CECR2, ENOSF1, FGFR3, SLC4A4, MEIS1, LAMA1, ST6GAL2, GPHN, CC2D2B, CADPS2, TTYH1, TNC, BCL2, PPP2R2B, PDGFRB, CDH10, PDE4D, FGD4, ETNPPL, ALCAM, PDE7B, CSMD3, DLGAP2, STK32A, MPPED2, UNC5D, ABCD2, CPEB3, SH3D19, SLC35F1, PPM1L, MKX, KCNJ16, TF, GLUD1, ME1, SEC14L1, CACNB2, RORB, CABLES1, CRACD, ACSBG1, TOX, ADGRB3, C10orf90, FOXP2, CHKA, ITPRID1, EPHA4, GPD2, DRC11, APOE, MMD2, ABHD2, PHLPP1, TRIM9, GRIA1, WNT5B, CKMT2, SHISA9, MRAS, LRRC3B, SLC1A4
Column: 41380_2022_1796_MOESM5_ESM.xlsx-Ast_protoplasmic2-gene
Caption: BBB cell types, S. Table 4 (marker genes of endothelial sub-populations), and S. Table **5**  Supplementary Table 5

Genes (212): L3MBTL4, DCHS2, PLCXD3, AHNAK, MAP7, TNC, KCNAB1, INPP5D, CP, RGS9, ADCY2, RETREG1, TUBA1A, NRXN3, KCNJ3, ITGB4, SYNPO2, HSPB8, KANK1, TMOD1, PRKG1, RYR3, CAMK1D, GRIA3, CLTCL1, SCN1A, RERGL, GRIK3, RPL11, CD44, ABLIM1, FAM107A, NFASC, DPYSL2, FAP, EXPH5, GALNT15, RTN1, FBXL7, P3H2, PLEC, TMEM132E, GINS3, CCDC141, TENM4, HK2, MAOB, DSCAM, HYDIN, BICD1, DAPK1, ELN, CALN1, ID3, RASGEF1B, SNED1, SORCS3, ADAMTSL3, S100A1, FRMPD3, CYP4F12, MT2A, GPC6, CNTN3, KREMEN1, AQP4, DAAM2, OSGIN2, RASGEF1A, ABR, PLXNA4, GLYATL2, MAN1C1, CLVS1, GFPT2, C3, SLCO3A1, ABCC4, KAZN, ATP9A, CACNA1C, APLNR, NAV2, CERS6, TNS1, PTPRG, SPTAN1, CAST, ADRA1A, PPP1R12B, GFAP, SMAD9, GLIS3, ACTN1, KIF6, DCLK2, CTNNA3, USH1C, DOCK10, COL8A1, AEBP1, TSHZ2, LTBP1, CRISPLD1, ABTB3, TRIM2, CCDC85A, CDH4, CSMD2, EMID1, HS6ST3, DISP3, DGKI, AQP1, GRIK4, CD99, MYRIP, ACTN2, STXBP5L, LAMA2, SLC38A1, GAREM1, GALNT18, PLXNC1, TTN, S100B, PLEKHA5, BCKDHB, ZBTB7C, CFAP47, SORBS1, ARHGEF3, MARCHF3, HRH1, SLC9A9, PLCE1, SMOC1, ANTXR1, PPFIA2, ARHGAP6, NAV1, PRR16, PLPP4, LRAT, ANGPT1, DNER, MOB3B, COL21A1, ARHGEF4, CLIP2, CHST9, DAAM1, GHR, IGFBP7, MAPT, ROBO2, ANGPTL4, CPAMD8, PDZRN3, ST6GAL1, SNORC, MYLK, GYG2, SIDT1, VCAN, RPLP1, DCLK1, CA8, UNC80, MAML3, PRTG, MYO5C, DYNC1I1, ABI3BP, DPP10, MYO16, DLGAP1, SLC22A15, RHPN1, DPYSL3, LMNTD1, SLC14A1, ADAMTS9, FAM135B, SLC16A9, SORCS1, KCNN2, TNR, CASK, ALPK1, ITIH5, NOS1AP, ATRNL1, FBXL2, WNK2, CYP4F3, ZNF273, IGFBP5, ZNF704, SLC24A4, TPST1, CADPS, UTRN, ARHGAP10, NPAS2, PLCB4, RFX4, TPD52L1, GALNT13, TIAM1, C8orf34, KSR2
Column: 41380_2022_1796_MOESM5_ESM.xlsx-Ast_fibrous1-gene
Caption: BBB cell types, S. Table 4 (marker genes of endothelial sub-populations), and S. Table **5**  Supplementary Table 5

Genes (619): DUSP16, ANP32A, ARRDC4, HMBOX1, SLC16A9, ELN, DAPK1, MLF1, ARHGAP10, STXBP1, DCLK1, ABCA2, ANXA11, CEP112, SEMA3A, EYA4, LTBP1, CD109, CREB5, AP1S2, LRRIQ1, ELOVL5, SYN2, DEAF1, BNC2, PDZRN3, TLE4, KREMEN1, ANGPT1, PRPSAP1, GMPR, MYO5C, ANKS1B, GFPT2, PSAP, SYT1, SERPINH1, MTSS2, PHACTR1, GATM, CCDC14, STK40, NAALADL2, MTCH1, CRISPLD1, YBX3, DYRK1A, HSP90AB1, SND1, BHLHE40, CLIC4, DOCK10, KATNAL1, CDH4, REV3L, AGBL4, FBXO2, ST6GAL1, DPYSL2, SYNM, KANK1, KCNN2, TTC28, TIMP2, ARIH1, BCLAF1, EPB41L4A, RPGR, CCDC85A, YOD1, SMOC1, NFIX, H3-3B, CA8, RRBP1, NUDT4, KSR1, ATP1A1, IFFO2, CDC42EP4, RFX3, PLCL1, FUT8, SLC7A5, CCND2, CAMK2D, LAMP2, KLF6, LRRC9, WDR49, CPEB2, GYG2, SEPTIN9, TIAM1, MAN1C1, PAXBP1, LAMC1, SH3PXD2A, MXD1, PPP2R2A, CFAP54, INSIG1, TUBA1A, ACTB, HMGCS1, IFT88, PATJ, ZFP36, CCDC30, CRY1, HLA-E, FTL, FABP5, DSCAM, SDK1, GEM, SAMD11, NOS1AP, TOX2, ANKRD36C, PDK3, ATP1B1, DCHS2, GRIA3, DNAI4, PHYKPL, GSE1, C8orf34, GRIN2A, UBC, PLCD3, MORF4L2, ANXA2, P2RX7, CCDC146, CHST3, ENTREP1, FAM20C, DNAJC1, HYDIN, KNOP1, ABI3BP, WNK2, AFF4, KSR2, CEP126, KIF13B, GALNT15, FOXO1, FLNA, IFRD1, TRDN, PMP2, NFASC, PFKFB3, CNKSR3, CLU, DNAH9, SDCCAG8, NLRP1, AEBP2, RERGL, GADD45B, HSPA5, RGS20, HK2, SLC47A2, SLC19A2, CFAP70, CRB1, HSPD1, MARCHF1, HACD2, PDZRN4, TIPARP, PCED1B, NRG3, WAC, FEZ1, TMEM178B, KCNJ3, AZIN1, ABR, DRC1, AKAP6, PLCE1, MTURN, NAPA, DUSP1, SLC43A2, STARD9, LRRFIP2, CNTNAP5, PXYLP1, RASGEF1A, ANKUB1, MAOB, MOB1B, GFRA2, CFAP46, SLC22A4, WWOX, DENND5A, WDR1, ZFAND5, RALGPS2, ARID4B, UBE2G1, TOP1, CLIP2, MAP4, ARHGAP39, GABARAPL1, SEMA3B, H2AC6, MAPT, RNF220, SSBP3, SLC7A11, ASXL1, CP, ULK4, HSPH1, HSPA1B, PCP4, NDEL1, SMOX, HEG1, PFKFB2, NEBL, FRMPD3, EMID1, IRS2, CPEB1, BAIAP2, FBXL2, IMMP2L, HSP90AA1, BMP2K, STOM, SLC25A25, ABLIM1, ITPKB, USH1C, NELL2, EGF, NT5DC3, ANKRD28, PLEKHA2, ZFYVE28, B3GLCT, CFAP299, STK24, ADAMTS6, ITGA6, RAB7A, MICAL3, GPM6B, AOPEP, RIPK2, GRAMD2B, NEK11, ADAMTS12, ZBTB7C, WWTR1, BICD1, GAN, GALNT8, BAG3, ALPK1, FGD6, GLIS3, MYRIP, PER1, TTC39C, ACTN1, ADAM22, ST6GALNAC3, DAAM1, CCDC170, MAML2, CFAP47, HSP90B1, TMEM132E, RHPN1, GPR137C, MED13L, BCKDHB, MAFF, ZBBX, GBP1, FOS, COL21A1, FRS2, RGS12, BTG2, ARMH1, IFITM3, ARMC2, RTN1, TOGARAM2, AHNAK, CAMK1D, HS6ST3, CAST, DNAH11, ITGB4, TPST1, ERBIN, VCAN, CD9, USP2, ATF3, NUP153, HSPA9, ACTG1, USP54, LMNTD1, DYNC2H1, SPSB1, FGF14, ENTPD2, SIK2, STOX2, CHD7, PDIA3, LCA5, PSD3, SMAD9, MYOF, CFAP210, JUN, ADD3, HSPB1, ACO2, MAN1A1, PRR16, TTLL7, ADAMTSL3, CXXC5, GLYATL2, STIM1, KAZN, CCDC6, NRXN3, DNAH6, RTN4, COBL, CD99, GAREM1, MAN2A1, NR4A1, FIGN, MATN2, GALNT13, CAP2, FBXO32, KIAA1549L, DAPK3, PTPRD, ECE1, DGKD, SLCO3A1, KIF5C, GNAI1, RNF13, PPM1E, MVB12B, PTMA, NUBPL, SQSTM1, STXBP5L, DCDC1, ARHGAP21, SEC11C, ATP13A3, ITIH5, ARHGEF3, CYP4F12, EXPH5, RAB11A, PACRG, SPAG1, EPHA5, ADRA1A, ZBTB46, KCNT2, SH3GL2, MOK, DNAJB6, C3, ACTR3, DDR2, PRICKLE1, VWA3B, DLGAP1, DPP6, MYLK, DDX3X, HAS2, MGAT5, GRIP1, ATRNL1, STAT3, STIP1, SMC5, TTN, CTNNA3, SNORC, CNN3, ARMC3, NLGN1, ENTREP2, JUND, MRTFA, PLEKHG3, CRYAB, LRAT, FANCL, PCDH11Y, SYNPO2, PTPRG, FTH1, BCL6, ZNF273, NAMPT, PLEKHA7, CALCRL, TPM4, SOX6, CASK, ECM2, PLEKHA5, TANC1, JOSD1, SORBS1, DCLK2, RAB1A, SLC37A1, GFAP, PALLD, AP2A2, MAP7, MMP16, ODF2L, NHERF1, JDP2, C2CD2, CCNL1, LMNA, TENM4, MAML3, SKI, KCNAB1, TXNIP, TOB1, GNAI2, KYAT1, FAM135B, VCL, COL24A1, DMD, AEBP1, P3H2, MAPRE2, TRA2B, RNF19A, SEMA3D, TTC6, GRIK2, ATP9A, MEF2A, IDI1, SLC7A2, UBE2B, SPTAN1, PLXNC1, ARHGAP42, GAPDH, SGMS1, ZFAND3, CNTNAP1, SLC25A33, JHY, CCDC141, ZBTB16, FREM1, DNAJB1, SNX25, LRRC8A, XKR4, DGKI, RBM6, HSPA8, PLCB4, NR4A3, DPP10, CNTN3, PAX6, APLNR, PLCXD3, RFTN1, RGS9, RASA3, CD44, OSGIN2, IER2, ABCC4, PTGES3, CFAP44, FHOD3, STAMBPL1, ARHGAP6, FRMPD4, SIDT1, PRKX, KCNH8, ENO4, PRUNE2, CSMD2, SPATA17, PDE4DIP, GALNT3, PHACTR2, ABCC1, AGPAT4, MDFIC, CORO1C, ACTN2, PRKG1, DPYSL3, SLC38A2, CFAP43, TSC22D2, YWHAZ, DGKB, DPYD, DIXDC1, DBI, SHTN1, CHST9, LDLR, HSPB8, TMED10, EZR, PPP1R12B, RHEB, SCD, CHODL, B3GAT2, TMC1, UGCG, GOLIM4, INPP4A, SIPA1L1, NKAIN2, IGFBP5, SLC38A1, GSG1L, RGS22, SYNDIG1, ZNF83, ZFP36L1, NUPR1, SPAG17, ROBO2, CCDC136, NHS, RGL3, SH3BGRL2, EVA1C, VWA3A, REEP1, BMPR1A, EFHC2, BACH2, CFAP61, TTLL5, CERS6, KIF6, CYP4F3, EMP1, NPAS2, MSMO1, NAV1, CPAMD8, MSN, ARID5B, ALK, FRMD5, CLVS1, PADI2, ZNF704, TSHZ2, ETNK1, TNFRSF19, SNED1, ATOH8, VGLL4, PLCH1, ARHGAP12, OSBPL9, DOCK3, ZBTB21, VPS37B, TMEM163, LRRC1, CTNNB1, MEF2D, GRIK4, CSPP1, GRK5, ITGBL1, SLC66A2, EPB41L3, CMSS1, PRKAG2, NPNT, PHYHD1
Column: 41380_2022_1796_MOESM5_ESM.xlsx-Ast_fibrous2-gene
Caption: BBB cell types, S. Table 4 (marker genes of endothelial sub-populations), and S. Table **5**  Supplementary Table 5

Paper: PMC9734060 (part 2 of 3)
